Paper: PMC11484118
Gene lists read by software from the paper's tables and supplementary files (Rummagene). Names were converted to human gene symbols, whatever the organism studied; row order is not kept.

Column: 40164_2024_Article_561.nxml-Table_2-Type
Genes (17): TACSTD2, CD274, DLL3, CD70, IL3RA, KLRK1, CD7, CD22, ERBB2, MUC1, CD19, ROBO1, CD33, TNFRSF17, MSLN, CD5, FOLH1
